Source: Rummagene, which extracts columns of genes from supplementary tables. Genes are given as human symbols even where the study used another organism, and not in the table's order.

Genes (5): CASS4, GORASP1, NME8, PSEN1, PSEN2
Column: 13195_2020_Article_722.nxml--Gene
Caption: and Hv revealed seven loci with strong associations, of which six are novel (Table **1**)  List of common variants that significantly associated with brain imaging features (P < 1.0 × 10−3)GORASP1Novel0.105PSEN20.191NME8PSEN1CASS4Known [27]

Genes (8): ABCA7, DSG2, ERN1, FERMT2, ITPR1, LPL, NFAT5, TLR4
Column: 13195_2020_722_MOESM1_ESM.docx-5-Gene
Caption: Early Diagnosis and Prediction of Alzheimer’s disease (KBASE), a prospective cohort study initiated in 20**1**  Additional file 1. Supplementary methods, tables, and figures

Genes (7): CASS4, GORASP1, MADD, NME8, PIWIL1, PSEN1, PSEN2
Column: 13195_2020_722_MOESM1_ESM.docx-6-Unnamed_1
Caption: Early Diagnosis and Prediction of Alzheimer’s disease (KBASE), a prospective cohort study initiated in 20**1**  Additional file 1. Supplementary methods, tables, and figures

Paper: PMC7678113
